Paper: PMC4358659 (part 2 of 3)
Gene lists read by software from the paper's tables and supplementary files (Rummagene). Names were converted to human gene symbols, whatever the organism studied; row order is not kept.

Column: msb0011-0787-sd7.xlsx-Sheet2-Unnamed_1
Genes (2376): MYO9B ADK TPR NACA ACTN1 SNW1 BUD23 TRIM25 EPG5 ANXA1 ERH RRAGD SRSF6 TXLNA DNAJB9 EML4 TRIP12 RRBP1 UTP25 SLK SPAG9 TPP2 CLTB TELO2 EHD2 NARS1 CRISPLD2 BCAP31 ATAD2 HADHA SNX9 CSTB RAB18 PRPF19 ZEB1 LTA4H ZCCHC8 POLR1C RPL10 DDX31 OXSR1 ELN PPA1 BMS1 NMNAT1 NOL6 PKP4 FANCI DHRS7 NOLC1 DNAJA1 PAICS CDC27 CAPNS1 SLC25A24 DNAJC10 ZYX TSPYL1 FSCN1 NIFK TXNL1 SUMO1 NME2 ANKRD17 HAT1 RAP1B MAGT1 PDCD4 PLAA CCDC9B NOL9 CBX5 BIN3 UBE2N TOP2B NIP7 PSMB1 THOC6 NRF1 DCXR GDI1 HSPG2 SLC1A5 STIP1 HNRNPUL2 SUCLG2 ITGA6 COL1A2 CEMIP WASF2 HYOU1 RPP40 DES TNPO3 DSC1 MX1 MIF ZNFX1 MACROH2A1 CEP170 MAP4 ANXA4 SRPK2 GTF3C5 FIP1L1 HNRNPL RIN1 OSBPL3 ERC1 PCK2 ARID2 SEH1L KDM3B GPD2 PRPF31 IFIT5 KTN1 LRP1 MORC3 PSMA5 PPP1R9B GIPC1 PPIL2 PITRM1 CCDC80 NAA15 XAB2 NAGK HSPA2 HRG TMOD3 LEMD3 RAB3B SRPRB RPL23 MRPL24 P4HA1 TRA2B BRD1 CPNE1 PGRMC1 MME DNAJB11 SMPD4 GOLGA3 ZC3H14 LAPTM4A NUP155 IGHMBP2 PRPS1 BRIX1 SNTB2 LEO1 NUP188 ROCK2 GCN1 RBM6 TCF20 RNF213 IGF2R SRP14 SNX1 ZG16B SQSTM1 DNAJC21 COPA FAU CENPF EIF3H PAK1IP1 SLC25A13 ARPC3 PPP6R3 EXOSC6 GLG1 RPL9 RAB5C MPO UGP2 DDX56 AP3M1 STAT3 POLR1B RIOX1 BAZ2A SERPINH1 UGGT2 NUP42 CTNND1 RPL37A YLPM1 NEFM DIAPH1 HEBP1 TUBA1B HNRNPA1 PIGR MRPL11 DLD CUL4A RAB13 MATR3 ATP5MG MYH10 IGF2BP1 PKN2 MRPS22 SNRPB CPSF4 FRMD6 SRGAP1 TOP1 TFPI2 OTUB1 PAXBP1 MKI67 SRRM1 LRRC47 GNG12 CSE1L EIF1AY PWP2 SRM NBR1 STAU1 EXOSC8 THOP1 ABCF2 KLC1 NXN PSPC1 VCAN TNPO1 HNRNPA3 TASOR EIF4A1 RPS11 ARF3 NDC1 CLASP1 ARCN1 SQOR NUP214 GPX8 PGRMC2 MRPS17 EIF4G3 EXOSC4 ACIN1 ARHGEF40 SMCHD1 ARMCX3 LIG3 SMARCC2 TSLIG3A CAAP1 MRPS26 GLRX3 USP7 EXOSC3 MIA3 SNRNP27 RAE1 HERC2 NFRKB RACGAP1 TBC1D5 NSUN2 MGST3 EED AKR1C1 AMPD2 PFKP RAI1 THAP12 RPL23A RAPGEFL1 PSMD14 PARP4 AP2B1 GART DDX5 PPP2R1A CARM1 ISY1 CSRP2 RPL6 COL6A1 ELOVL1 FGF2 POF1B FUBP3 DNAJB6 OAT VPS11 SNRNP70 CIRBP URB2 VPS26A COL18A1 EHD3 CNP MYOF PSMB5 ATP1A1 GSPT1 CNN3 CFAP410 SRP19 HMGCS1 DCD MAP3K20 GGCT LOX LMAN1 ATP5F1C CNN2 UBR4 RIF1 PPP1R18 GIGYF2 BPIFB1 SRSF4 FKBP1A AKAP9 GPI ACTR3 RBM8A NUP50 TMED10 ZNF579 BMP2K CASP14 MTDH MYO1C DDX47 ITGA2 DHX9 ATP6V1C1 CSNK2A1 SAP30BP MRPS15 SACM1L CNBP USP36 CSK TIMM50 GET4 ARMCX1 PGK1 NCBP1 C6 EXD2 SPEN ATXN2L MYL12B ECHS1 KPNA2 MSN MAGED1 PTPN11 ZNF185 EMC1 PLOD1 EIF2AK2 LAS1L PYHIN1 CCT6A ARFGAP2 ANXA6 USP5 TMEM209 SMNDC1 SRSF10 ZMYM4 PARP1 RBM3 NUDT21 CDC37 SEC61B RPS28 SMARCA2 PPIL1 ARHGEF2 PNPLA6 PRKCSH LDLR KPNA1 NOL10 CACYBP ABCA1 ARHGEF1 TMTC1 SUPT16H PRDM2 CWC22 GMPPA ATXN2 CUL3 PCYT1A NNT CFL2 TUBB4B PLIN3 ATP5F1A RPS6KA4 SCAF4 SUN1 SEC22B CBX6 AHNAK FBN2 FXR1 NOA1 ATP5PO DNAJA3 PPIL4 PRPF3 PUM1 TPT1 SPTBN1 CLIC1 CCAR1 FNDC3B RSBN1L UTP14A GJA1 CALML5 TGM3 MMS19 ALDH7A1 EEF1E1 GPC1 COL11A2 G3BP2 DIDO1 NVL RAC1 SAFB RPS7 IMP3 SNRPD1 NRP1 MMP2 RIOK2 EWSR1 PDLIM4 ACO2 NUP205 HSD17B10 MRPL20 CANX YWHAZ WARS1 NSA2 MRPL37 PIP4K2A KIF23 PPP1CB DDX10 PGAM1 TP53BP2 UTP11 DDOST DBNL PRR14 EHD4 SNIP1 RPS29 FUBP1 HTATSF1 SLC16A3 OSBPL8 CCDC59 SP100 LMNB1 RIOX2 SPATS2L CFAP20 CCN1 XRCC6 NT5E S100A7 FUS PTPN13 TNS1 FAR1 SH3GLB2 NR3C1 PITPNB APPL2 RALA HNRNPA0 NDE1 ATP6V1B2 BICC1 DPYSL3 RPN1 DDX24 IMP4 STT3B PRPF4 RRS1 NDUFA9 LARP4B ANXA3 CTSD CS CORO1C TNRC6A RPL27 PYGB RCN1 MYO6 MEPCE EHD1 ATRX TUFM DSG1 CENPC ZBTB38 GRSF1 PHF10 PHRF1 ECPAS LSG1 GBE1 IGF2BP2 S100A11 RANBP3 AGRN RPRD1B GBF1 CHAMP1 USP48 NUP54 PSIP1 RPL30 U2AF2 RBM28 PURB CALCOCO2 AZGP1 LARP4 STRN VCP MRPS31 RPS2 MOGS EMD SND1 EEA1 TFG SRBD1 PKM RRP1B SH3KBP1 UTP15 PHB1 DHX29 VAT1 NOC2L JUP WDR18 YBX1 APOA1 STRN4 CDCA2 SMARCAD1 PSMD1 SIPA1L1 NUP98 SKIC2 RHBDF1 RBM14 CRYAB LTF STAT1 PRRC2B WTAP GSR CDK1 PNO1 EIF3C TARDBP EIF4G2 TBCB ANKRD28 FLNA ABCE1 LBR ACTR1A PCNA GOT2 ANKRD13A HNRNPH1 RRP12 RARS1 EIF2S2 AARS1 PAF1 SLC25A6 XPOT TMEM214 CENPB SLC25A5 SEC13 DVL2 CCT5 SACS NAP1L4 RFC3 GSTP1 ASCC3 SAMM50 RNF6 NDUFS3 HBB COIL COL1A1 TOE1 PSMC6 CTNNA1 SART3 RPL13A PTGES3 SPART FERMT2 FDPS FLG2 GNL3 RANGAP1 ATP2B4 PPP2CA RPL27A CPSF6 CIT TOR4A GLE1 CHTOP EPS8 TBL3 AIP WDR33 MRPL13 RER1 AKAP8 MRPL4 DMBT1 FKBP9 CDKN2AIP FYTTD1 ZCCHC17 NCOA5 SH3GL1 MTCL1 EMILIN2 COL5A2 NOP16 MAP1A PSMC4 NAE1 MAGOHB FMNL3 CBX1 SLC38A2 SMARCD1 H1-4 ACO1 STRN3 WDR82 WDR11 HADHB PABPC4 UBE3A PDLIM7 LAMB2 NUP133 SUN2 RIC8A ATXN10 LDHA DYNC1LI2 DNAJC9 BPIFA1 CALM1 MAK16 RPL26 PRRC2C TAF15 COLGALT1 LGALS3 S100A8 GAPDH NOC4L RPLP1 GZF1 ACADVL SUPT6H RBFOX2 MPHOSPH10 MTCH2 RFC2 MAN1B1 RPL5 ATP5MK ARMC9 PHLDB1 DHX30 CBX3 S100A13 PA2G4 LAMB1 TXNDC5 RCN2 ERGIC1 INA EEF1D MPG SUPT5H BAZ1A RRP8 PALLD ALDH16A1 PCBP2 SPTY2D1 ESYT2 RPS24 HCFC2 MBD2 PXN CHD2 LONP1 EIF2S1 ATG3 AKAP13 CASC3 ASNS FLOT2 TCP1 ZW10 PSMB2 PML BUB3 RPS16 RPL29 PRDX4 COPS8 GLO1 ACOT9 TGM2 POLR2A EIF2S3 RCN3 MRPS35 ARPC1B COPS7A MAVS PARD3B GRB2 LGALS9C SF3B6 TOP2A ERP44 NUP107 PUF60 SIN3A GLIPR2 ADH5 ALDH9A1 C1R TIMP3 SERPINB12 RAB11FIP5 TGM1 FARSA TWF1 XRN2 NKRF CYB5R3 MORF4L2 HBA1 TPM4 ATAD3B NUP153 CAP1 COL6A3 RPL13 ALDH18A1 PSMB6 PPP1CA FAM120A PNP HNRNPH2 NANS MTX2 MMP1 MBOAT7 TUBB AQR RPS21 PSMA4 CCN2 CCDC9 PRDX1 REXO4 SRSF1 ZNF598 NHP2 ARG1 DYNC1H1 SF3B4 SLC25A3 PCNT FBN1 CDC5L RHOG PRP4K MYO1E TUBA4A FADS2 RND3 SMARCA4 H3C15 AFG2A CHCHD3 ENO1 RBBP4 THBS1 CAPN1 SEC23B PPIB ACLY SLC3A2 SLC25A12 HACD3 AP3S1 STUB1 EPS15 PARD3 HBS1L SAE1 ARHGAP1 UPF1 NDUFA10 RPS4Y1 KEAP1 LZTR1 WASHC4 IMMT SLIT2 RPSA ASPH TMED9 ESF1 CDC42 USP47 WDR6 MAP4K4 MTCL2 HARS1 LARS1 PRPF6 EIF4H EIF3E GOT1 RSRC2 USP53 PES1 GAR1 CSNK1E PFKL SEPTIN9 A2M CKB ZC3H18 MYO5A RAB21 SLC25A1 MX2 TMEM59 IMPDH2 RTCB RPS8 ANGPTL2 CNOT10 ARHGAP22 PRR11 MFAP1 EXOSC1 C3 SERBP1 NIPSNAP2 NUP58 IQGAP1 PRKAA1 SERPINE2 ZFR PTPN14 PTCD3 FBXO11 NPEPPS HDAC5 RUVBL1 UBA1 NAA30 VDAC1 MARK3 PDXDC1 EIF5A SKIC8 TJP1 FYCO1 YWHAE CALCOCO1 KCMF1 FILIP1L SEC24C GSS AFF4 SNX18 PPP3CA GLYR1 RPL7L1 MTHFD1 HSDL2 RPS3 CTSA SNX3 VASP DDX54 TBC1D15 LYAR MDH1 CORO1A SNX17 MIB1 PRDX6 SEC16A SUB1 SCRN1 BOD1L1 GSDMA RPL15 YKT6 LUC7L2 SEC31A EIF3L VPS39 SOD1 RPL14 HSP90B1 FKBP10 FH TOP3B ADD1 HNRNPU NAV1 MBD1 CPNE3 TBCD TGFBI SAFB2 AK5 ACTB SORBS3 RAN FARP1 ZC3HAV1 AHSA1 ARL1 DOCK7 RPL24 PHLDB2 SPTLC1 POM121C USP15 STRAP TRMT1L VIM MRPS7 HSD17B4 SRP68 IRS4 SAP18 CBR1 PLOD3 PRKRA GPATCH4 CEP128 ATL3 HNRNPH3 PFN1 CTTNBP2NL LUZP1 MDH2 GOLIM4 GTPBP1 RAB32 YARS1 NMT1 SMARCA5 COPB2 VPS18 SCYL1 PCDHGB3 SNRPC RPS5 NIBAN1 MAGI1 C5 MYADM PPP1R12A GSN SDAD1 PPFIBP1 SEL1L DENND2B HNRNPD MPRIP SYNM EGFR EIF4A3 CDYL KHSRP UTP6 CRYZ NEK9 ELP1 KIF5B OCIAD1 SUGP2 NPM1 PPM1G MTMR6 ODF2 PCID2 STOM MAT2B RPL35A PAPSS2 CUL4B TRIP6 CALD1 TUT7 SFPQ ATP6V1H NUP88 ERCC6 PAK2 THY1 MLF2 PSMA7 ALDOC MRTO4 ADD3 ST13 KPNB1 ZNF574 NSDHL PALS1 PARP14 RAB11A SSR1 EXOSC10 EPRS1 DNMT1 NOSIP LYZ SMARCD2 SRSF9 FHL2 NR2F2 CDC42BPB APTX TNS3 ZFC3H1 EBNA1BP2 MAP7D1 ZC3H11A CLINT1 SERPINB2 TUBA1A VCL ALB LMF2 YTHDC1 THBS2 SF3B2 HNRNPR EARS2 MVP POLR2C CAPZA1 APOBEC3B HIRA ZC3H7B IL36G RHOT2 USP14 SFXN3 C1orf35 TRA2A CHMP5 COL6A2 JUND SDF2L1 CAPRIN1 YTHDF3 SMARCC1 HMGB1 MUC5B ZNF217 NOL11 USP9X FAP EHBP1 PBXIP1 ANXA2 SPTAN1 COPG1 RBM17 POLR2E CCNK PBK GANAB PARK7 SRRM2 TTF1 HOOK3 HDLBP RPS4X ASF1A TFAM YWHAH DECR1 SYT11 DPM1 PLD3 CSNK2B DDX60L TAF9B SNAP23 FCF1 GEMIN5 NOM1 RPN2 SERPINA1 PWP1 ZC3H7A ARHGEF17 RNPEP DHX15 SMURF2 AKAP12 RPL36A RPS26 SULF1 FTH1 DHX37 YBX3 SYNPO2 CAVIN1 RPS27 ZNF346 EIF3A RBM10 MYLK RPS13 SRP72 DDX17 ANKRD11 BAG6 POGZ PFAS TPI1 ACSL4 RPL12 ERI1 BANF1 MRE11 NUFIP2 SRSF7 AKAP17A SDHA TUBB4A HP1BP3 RPL36AL APEH PGAM5 OSBPL5 UQCRC2 PHF2 NUCLEOLIN ACTA2 LMO7 KPNA6 MRPS9 MTA2 DDX50 ASCC2 GOLGB1 MYH9 ACTR2 EEF1A1 RPL18 XPC RRP9 GADD45GIP1 TMOD2 U2AF1 ACTL6A UHRF1 MICAL2 PRMT1 XRN1 ARHGAP21 UTP20 PSMD3 C4A PPP6C RPP38 NCOA4 DDX41 DLST ADSL RAB5A PSMA3 HK1 SH3BP4 SEMA3C CAT HCFC1 HSPD1 WNK1 PDIA4 RPS20 PDLIM5 PSMB7 VDAC2 PSME2 TRIM56 DARS1 YME1L1 CSTA TOR1AIP1 TFRC CENPV SNRPA ARPC4 SEC23IP TBK1 UNC45A COPE DICER1 DOCK10 PDLIM1 GNAS TF PGM1 ARHGDIA STEEP1 NOL8 ZNF668 MPHOSPH8 ZNF512 TRIM32 RPS17 GNAI3 RAB3D FLII NSD1 HLA-A CAD ILF2 SMC1A PDIA3 MRPL15 PDS5A FARSB WDR43 ARID1A RPS3A IPO5 UBAP2 FNDC3A PDGFRA FAF1 GLS LTV1 STK3 EFEMP2 SF3B3 RFC4 ADAMTS1 PLXNB2 SERPINE1 EIF4G1 NOP56 GLUD1 SEC63 ALDOA MIOS SRP54 AGO2 NRDC LAP3 PIP5K1A AHCYL1 DDX39B RNPS1 CALML3 MCM5 CENPQ UTP3 UBN1 DDX3Y SDC4 TUBB2B RBM39 DAXX IDH3A WDR12 MRPL49 RBMS1 CLASP2 HNRNPC SCAF1 USP39 P4HA2 C7 TUBGCP3 RTF1 SKIC3 TIAL1 POP1 DNTTIP2 ARF4 HSPA4 PSMD4 RPL8 MACF1 RPL7A RAB7A SEC24B SPOUT1 VPS35L PGD SFXN1 CTNNB1 DIS3 SDF2 FABP3 H2AC11 IDH2 ZBTB11 UBA6 ACTBL2 EIF5B RRP7A APEX1 REEP5 TECR TRIOBP TMX3 CWC25 ARHGAP17 PYGL RPL26L1 NUP35 OSBP RDH11 ANXA11 IPO9 EEF1G PSMC2 TBX3 TDRD3 MTREX RANBP1 DDX51 CAPZA2 PABPN1 EFTUD2 PBX1 ELAVL1 MRPS34 VDAC3 BRPF3 GDI2 KIF20A EIF3G EIF3K PSMB4 EEF2 TRMT61A EIF2A SERPINB6 DNM1L PCM1 VPS16 PSMA6 IARS1 SF3A3 SERPINC1 PRDX2 NFATC4 CDK11B CDC42EP1 HSP90AB1 RAB6A PRPSAP1 ATP13A1 AURKB BPTF LMNB2 PRKAG1 RAI14 GNPDA1 UGDH SHROOM3 RASAL2 SSR4 SLAIN2 THOC2 PSMD6 GNB1 LIMA1 ARHGAP29 NF2 RAP2A PPP1CC SLFN5 WDR1 TBL2 PRDX5 FAM169A AAK1 KRI1 PTPRS ACSL3 HNRNPM TRMT6 CAMK2D MON2 CCT4 EIF3I CIZ1 CTBP2 UTP4 SLTM H2AZ2 MARCKS RANBP2 OTUD4 CCT2 SSBP1 CLUH PHF6 RTN4 DDR2 FBXW11 CHMP2B TAX1BP1 ALDH1A1 EMG1 TOM1 ARPC2 TEX10 LRP10 MAP7 CNOT2 PRKAR1A LUC7L LEMD2 AIFM1 DBT AP2A1 TASOR2 TALDO1 MRPL21 WDR24 EIF4B DLG5 DTX3L RTRAF SUZ12 SNX5 ARGLU1 DDX6 NEXN PSMD13 MXRA5 RPS10 JUN WIZ TERF2IP TAGLN RPL3 AP1G1 PSAT1 CACTIN GALNT2 RBBP5 MCM7 PLRG1 NCKAP1 AIMP1 PRSS1 C8A NLE1 SCAF11 PHF14 DCAF13 ELMO2 SURF4 CHMP1A POLR2B GTF3C3 ITPRID2 ACOT7 XPO1 HERC4 IK EIF5 ACP1 SNRNP200 RPL36 RCL1 CPT1A CAVIN3 SURF6 CBS BYSL MCM2 ITPR3 RCC2 SMU1 AATF HRNR DDX27 SNX8 AXL HNRNPUL1 LACRT ADNP ILK GLUL UGGT1 ANLN APOD SRRT RHOC LRPPRC SLC1A3 NOP53 KANK2 RAB1B PDGFRB RELA RPS25 LOXL2 IPO4 NCOR1 CCAR2 VCPIP1 PDIA6 DYNC1I2 ZNF318 H1-3 ALYREF GAS6 RPF2 VARS1 SMC4 SKP1 PLCG1 SMC2 PIK3C2A ANP32A CTCF VPS35 RRAS2 TERF2 PSMD12 DAB2 FMR1 FHL1 SNRPD2 ZNF281 TRIO DST NUP160 PSME1 BCAS2 GNL3L NXF1 C1QBP COPB1 GTF2F1 WDR36 ACBD3 TMPO PTK7 EXOSC7 CKAP2L ATP2C1 TJP2 WDR77 AK1 ILF3 CNOT12 GSK3B NOP58 TNS2 SNTB1 SAR1A GPNMB COL15A1 STAT6 MYO1D PUM3 EIF3D G6PD TRIM41 BZW1 SMARCE1 TES STAU2 YWHAB CAPN2 H2AC21 NAT10 DCAF7 ATP5F1B AP1M1 B3GALT6 DECR2 TFIP11 HMOX1 HNRNPF SMTN MRPS18B SNRPD3 HSPH1 SARNP CHERP RMP64 UBE2V1 DNM2 POLR2H KNOP1 BUD13 USO1 TAF5 ANKFY1 PCOLCE SRPK1 HSPA8 CAPN3 STOML2 AP2A2 RPL18A CFL1 ETFA MAGED2 EMILIN1 EXOSC2 SMC3 MXRA8 RBM12B ACACA HNRNPA2B1 HTRA1 DBN1 TSR1 RPL38 IDH1 FRG1 ITPA CLPX SGCD ZNF326 NUMA1 ACAT2 SON DNAJC11 YTHDF2 MICAL1 HSPA5 YWHAG YTHDC2 PABPC1 ERCC5 XPO5 THRAP3 AIM2 RAB3GAP1 MRPL22 TNC PBRM1 DIMT1 CAND1 DHX8 TCOF1 SYDE1 DHX33 PRRC2A DDX21 NDUFS1 IARS2 PTPRF RBM34 MAPK3 EIF3M CORO1B NIPBL DCTN1 SEPTIN11 TRIM26 TMEM33 DEK GK HSPA9 FAM120B DNAJC16 NELFE KMT2A KARS1 ZBTB4 INF2 TMEM109 TSLIG3B PGLS PARN NFX1 MRPL47 SEC23A RPLP2 S100A9 ETHE1 ALDH2 FABP5 RPL17 FRYL IFI16 RNH1 TUBB3 RBMX ITGB1 UTP18 AAAS UFL1 SEC24D UBAP2L POLDIP3 SYMPK SHMT2 TARS1 MFN1 RPL21 H1-2 FLNB RAB2A LARP1 HNRNPK ETFB XPNPEP1 PRPF8 RPL11 LSM14A EMC2 VAPA EIF2B5 KIF4A PSMD2 RPL35 ATP2B1 KIRREL1 BOP1 RPL34 SENP1 TLN1 ACTN4 PXDN FTSJ3 EZR ZC3H13 RAD50 GRN UCHL1 AP3D1 PARVA TXNRD1 SEPTIN7 SYNPO C8B GSTM3 PRMT5 PCDH18 DHX16 MYEF2 STRIP1 LMNA GATAD2B PRKDC TMEM200A IFIT3 URB1 SF3B1 RFTN1 GRWD1 UACA MTHFD1L USP10 EHMT1 MCM3 NRBP1 CCDC137 PELP1 AHDC1 DHX38 SENP3 PSMC5 LLPH PLEKHA5 TRIM21 WDR75 CEBPZ LRRC59 STT3A PSMB3 PIP TTN H1-10 LGALS7 BCLAF1 UTRN CAMK2A ME1 ACTG1 TRAP1 STAM2 SSRP1 CKAP5 LGALS1 LRRFIP1 LARP7 TUBGCP2 PLEC HM13 AHCTF1 UBA7 PHF3 PSMC3 SLU7 DSTN C8orf33 TRIM28 QPCTL NES MDC1 EXOSC9 ARF6 RPS6 CTTN EXOC4 ADAR STX7 DNAH17 KIF1C MCM6 SF3A2 CRIM1 RPS12 MRPS16 OGT EPB41L2 BAG2 ARID1B NUSAP1 RMDN3 CARS1 CLTC RPP30 CTSZ LIMD1 FLOT1 HSPB1 POLDIP2 LRRC15 RUVBL2 RAB34 RBM5 RPL4 SYNE3 ERBIN CTSB DIAPH3 DNAJB12 BTF3 DRG1 TENT4B RAB5B KIF2A RPL22 EDC4 PPHLN1 PHC2 OGFR CDK5RAP3 CCT8 TRRAP DCTN4 ITGA5 CDC16 RAB14 ABCF1 PSMA2 TSG101 CAPG MAT2A SNRPE RRP1 HUWE1 PAPSS1 NOL7 NSD2 RPS15 S100A4 TNRC6B ZMYND8 RAB3GAP2 CHLSN DDX42 NOMO2 AIMP2 MRPL9 CTPS1 PPIA SLC25A11 FBLN2 DDX1 OASL MMP14 ESYT1 ZFP91 JUNB HNRNPDL ANXA7 TRAM1 NUP62 ATP6V0D1 SNX2 TAGLN2 FAM120C SRSF5 PALM2AKAP2 PHGDH PCBP1 RBM7 CDC73 AP2M1 DSP PEAK1 HEATR1 RPS27A DDX23 SECISBP2L HELZ2 PPP6R2 GNB2 C12orf43 H1-5 WASHC5 DYNLL1 SYNC NAMPT RRP15 NEMF SYNE1 TXN VAMP7 SERPINB3 DIP2B LSM14B ZCCHC3 LAMA4 DDX52 TUBA1C RBPMS NOP2 NUP43 GOLGA2 ANK3 TAP1 MRPS27 UFD1 KPNA3 MYO1B DLAT LAMC1 ZBTB21 IFIT1 COL3A1 TKT CC2D1A MAP1B RNF2 PELO GPS1 CSDE1 EIF3B HNRNPAB TP53BP1 SMARCA1 PPP1R12C TPM3 JAK1 SNRPF TCF25 DPYSL2 ERLIN1 ISG20L2 APOB GATAD2A NME1 NUDT5 STARD13 ARID5B CHD4 DNAJC13 ZNF622 GFPT1 ERLIN2 PSMC1 MECP2 RNF40 DNAJB4 LDHB PSMA1 XPO7 UAP1 MYO18A PAFAH1B1 PNN TBC1D17 U2SURP MRPL41 TMEM165 AP3B1 CTR9 LOXL4 RPL22L1 POLR1G COL12A1 PPP2R2A RRM1 ANP32B CTIF PKP1 RPL10A CLIC4 MUC5AC CMPK1 NF1 NQO1 OBSL1 TUBB6 ACAT1 PRPF38A BLVRA ZNF800 AHNAK2 MYCBP2 LPP RPL32 DDB1 IGFBP5 LRCH1 DYNC1LI1 SART1 APOBEC3C LUC7L3 MTA1 CPSF3 PHB2 SSB ITM2C PDHB ATIC RECQL RTN3 PPFIA1 ACSL1 DDAH2 PRDX3 KPNA4 GPX1 FHIP2A FKBP8 WDR5 G3BP1 H1-0 RPL7 PICALM ECH1 GTF3C1 FXR2 GREM1 CCDC88A NASP CCDC86 CAPZB SVIL RNMT SBSN PEPD PFKM PPAN ELOC AFAP1 RALB ZC3H4 SNRPA1 PTPA HSPA1A CDCA8 MRPS28 MRPL39 FLT1 CHMP4B PIK3C3 MOV10 GMPPB SCFD1 MYL6 CCT3 PSMD11 SPECC1L RAF1 VIRMA DDX46 EIF2B1 NSF ESD GTF3C4 ANPEP CYFIP1 PTPN9 THOC1 HSP90AA1 ANAPC1 JCAD TMEM43 DCTN2 MACROH2A2 APOL2 CCT7 IGF2BP3 SET INCENP GSTO1 KAT7 MT-CO2 ATAD3A SUMO2 KHDRBS1 GMPS CNOT11 STARD9 PHF5A OGDH NUP93 YWHAQ CAV1 NIBAN2 EPPK1 TLN2 WDR3 AKAP8L FKBP15 SPCS3 CCDC8 HELZ PDCD11 COL2A1 DDX18 ABI1 UBTF IQGAP3 SDC1 COPG2 NUDC CDC40 SAMHD1 DHX36 HDAC2 PIK3R4 LASP1 RHOA WDR74 SRPRA H4C1 NAPA EIF3F BIRC6 S100A6 NUP37 P3H1 RADX RPS23 RBM19 MRPL1 RBM25 TP53 HSD17B12 WBP11 SF1 RNF214 GNL2 LSM12 CRNKL1 RPS14 RAB1A UBE2M CDK9 NID2 P4HB CSNK2A2 CLTA MAPK1 AKR1B1 ARL6IP4 RACK1 SF3A1 MSH6 POLR1A PRRX1 LMAN2 RALY PCMT1 DHX57 PPP2R5D EHMT2 HLA-C ETF1 TGFB1I1 KRR1 TSN COPS4 H2BC21 PTBP1 FLG AHCY PPIG BAZ1B NUP210 PURA MDN1 RPS19 CPSF2 SYNE2 PRPF40A RSL1D1 IPO8 TCAF1 XRCC5 CDSN CTSK RFC1 HDGFL2 SP110 TAF4 MRPS23 GNAI2 COPS3 CYP51A1 RPS9 DKC1 NEDD1 CALR CSPG4 KDM1A ABLIM3 PSME3 SNRNP40 MRPL44 ABT1 PHIP MRPL38 LZTS2 TSPYL5 SRSF3 MAN2A1 GTPBP4 DNAJA2 CD109 EP400 NCBP3 ARHGAP24 NOP14 COPS5 ACAA2 DUSP11 ANXA5 CNOT1 NUP85 IPO7 PLCD1 CPSF7 OPTN DDX3X NOC3L PPP4R3A FAM111A PDCD6IP SRSF2 BPIFB4 ZNF638 FBL MYBBP1A DHCR7 DDX28 RBM15 CDK13 SYNCRIP FN1 FLNC NGDN CPSF1 ALDH1L2 NAP1L1 H1-1 SEC61A1 ITGA3 INTS1 RPS15A SEPHS1 ATP2A2 SNX6 LSS RPL28 PRKAR2A GTF2I HAL STK24 RPS18 EIF6 DAP3 EEFSEC PLOD2 CKAP4 SNU13 PGM3 RPL31 RPLP0 HLA-B ATP6V1A TWF2 FHL3 RSF1 RBBP6 RPL19 SPATS2 SDCBP PEBP1 PLS3 CAST TRIP4 VTA1 CD44 FASN NONO ERP29 WDR46

Column: msb0011-0787-sd8.xlsx-Sheet1-Unnamed_1
Genes (1172): ATP5F1C ANXA5 RAB21 GLE1 MTA2 ATP5F1B DDX52 SLC25A11 DYNLL1 CFL1 NAP1L1 STOML2 SRRT PSMB2 DDA1 EIF3H LUC7L3 ATIC LONP1 CALM1 MRPL47 MACROH2A2 CCT7 MEPCE AP1M1 GALK1 PAXBP1 APMAP HNRNPUL1 PYGL APEX1 KIF5B U2SURP RARS1 AARS2 TRMT1L PAICS NVL TERF2 EIF3D AP1B1 GMPS PIP SART1 FLNB CBX8 GNB1 LAMA5 MRTO4 MAP3K20 CHLSN CAPN1 HLA-A NUP88 FLG NAA15 CCT4 LRRC59 GGCT TPI1 FUS SLC25A1 SF3B3 ACLY CYB5R3 APOD TOP2A PPP2R2A COX4I1 CPNE3 HNRNPA0 SNRPB2 DDX23 PSMA4 PPP1CC NOL10 HSPH1 H2BC21 POF1B RECQL XAB2 H1-10 NME2 TUBB4B STT3A HNRNPF FARSB PTBP1 SAMD1 AKAP8L MYL12A PCMT1 PWP2 SAP18 TECR CENPV APEH PTCD3 CPOX C4A POLRMT SERPINB3 ASNS BSG A2M RAB2A SF3B4 WDR1 NHP2 CCDC8 EIF4A1 DSG1 ALDH18A1 AHSA1 PAK1IP1 GLO1 SLX4IP PURB RANGAP1 SERBP1 ALYREF TOP2B HSPA4 WRNIP1 GPI STMN2 KPNA3 AAAS AGPS UBE2M NCBP1 EXOSC2 NSD2 LAMA4 RPS27L ACTN1 RANBP2 POP1 SF3A3 SRSF4 SULT1A1 TRAP1 COL18A1 NOL11 CSTF2T FLNA BCLAF1 GEMIN4 CORO1C LDHB NOC3L IFI16 PSMD3 FAM120A AP2A1 ZNF638 RTCB MACROH2A1 NUP54 RPL21 DHX57 DDX17 DDX24 DNAJC7 CHCHD3 TUBB2B ACOT7 CAPZA2 PRKCSH NAE1 SFPQ CDK1 HSPA4L SNRPE NOL9 GNL3 LBR CHD4 WDR5 ZC3H11A NPM1 LDHA ADSS2 CCT8 TOP1 PRRC2A USP10 MAT2B RSBN1 DDX6 PPIB SNRPD1 LARS1 SEH1L PLEC EEF1A1 PSMA7 MIF PRDX2 GLUD1 EEF2 DSP HSPA5 RAC3 LTV1 GTF3C5 EFTUD2 GTPBP1 PNN SF3B6 ACAT1 PHF6 IGF2BP3 BCAP31 G6PD AARS1 UBA2 RO60 ATAD3A ME2 HNRNPA1 PPIL4 LCN1 SNRPG EMC1 ZNF512 IDE SRPK1 ANXA6 ALDOA S100A7 RRP1B PABPC1 HNRNPAB GFM1 TMPO PHF14 RCL1 SNRPD3 NRDC SNRPB NOP2 SMC4 FBL NARS1 GAPDH PPAN RPF2 DNAJC21 MTHFD1L MDH2 BTBD2 CLTC PSMB5 GTPBP4 TFIP11 YWHAZ PPM1G DHX9 NUP188 SART3 FKBP4 LSG1 CDC42 H1-0 BMS1 RALY KPNA2 CHAF1A RBM3 DNAJA3 ATP6V1B2 RRP1 CNOT1 RAB7A HSPE1 HNRNPH1 NCBP3 MRPS16 PPIE AGRN ARF3 MRPS15 IQGAP1 RRM1 CASP8 UBTF HK1 PFN2 RUVBL2 EXOSC6 PCBP1 ANP32E LTA4H XRN2 HSPA9 SLTM PRPF31 BLVRA GIGYF2 SPCS2 RTRAF NCCRP1 POLDIP3 SNRPA1 LRRC47 PABPC4 EDC4 PDCD6IP EIF3K TUBB HDGFL2 TBCB HOOK3 NDC1 PRDX6 PGRMC1 MRPS22 SUCLA2 DNAJA1 TAGLN2 TRIM21 USP36 ZNF148 TYMS EIF4H TRIM28 SRSF6 ATP2A2 ALDH3A2 RPS17 UBA1 PHGDH NOC2L GK HADHA RBM8A CENPB NCOA5 TRA2A HNRNPH3 ILF3 YBX1 NASP CDC37 PSMD2 GDI2 COPB2 LARP4B NUP133 PSIP1 MTHFD1 NME1 GFPT1 RANBP1 MBD1 SRSF9 EXOSC10 RFC4 NMT1 RNH1 H2AZ2 G3BP1 DUSP11 ANKRD17 POLR2H ALDOC UQCRFS1 C5 TIMM50 OLA1 TUBB3 MYEF2 STAU2 CAT C1QBP RUVBL1 PML PTRH2 ZCCHC3 UBAP2L ADSL XRCC6 CKAP4 POLR2A TPP2 EIF5A NID1 NUP210 HDAC2 LARP7 NUP214 NKAP GART ACBD3 DNTTIP2 EIF3F MARCKS PABPN1 RBM25 KAT7 EPB41L2 RAB8A SSR4 HDAC1 SMARCA4 ARPC3 PPP1CA BAZ2A MFAP1 SSR1 GCN1 LMNB1 TXN ACTBL2 LIN7C BOP1 RBM17 PA2G4 GNL2 DAP3 PSMD13 SLC25A6 CBX3 ANXA1 RPL36A FABP5 NKRF PGK1 IDH1 RAB6A HSPA1A EIF3G S100A8 TUFM ZBTB11 PHB2 DNAJA2 SUMO2 HNRNPK PARK7 BTBD1 CDC40 H4C1 SUB1 SNW1 ZNF593 HNRNPH2 CSDE1 PPIF DYNLRB2 SSB F2 CDC5L NUDC NUP107 RAB11A SERPINA1 PGD DHX30 SKIC3 SAE1 SENP3 PSMB7 YTHDC2 EDC3 DARS1 YWHAE CIRBP RAB13 C1orf35 ZNF574 EIF3L PSMC6 TSFM SMARCA5 ENO1 CHD1 SRRM2 PRPF4 CCDC12 PSMD6 PPIL1 PPP2CA SRSF1 SF3B1 RPL38 GNL3L FARP1 FLG2 EIF3I IMMT APRT MOV10 PSMD11 ETF1 RAB14 ZC3H14 HAT1 PDCD5 RBMX CBX5 CLASRP SMARCC2 GNAS APP ACTR2 EIF3A VDAC3 HNRNPUL2 PUM1 APOA2 CALU KHDRBS1 HSPG2 ATP1A1 CRNKL1 PSME3 PDCD11 RBBP4 IPO7 PPAT ETFB RRP12 TAF15 NUP205 PHB1 CBS GPC1 U2AF1 PSMA3 BRD2 NIPSNAP2 CHMP2A RPL29 ATAD3B PDIA6 SNRNP200 RBM14 EIF3B CBR1 LGALS3BP SKP1 CDK13 MYBBP1A MSH6 MARCKSL1 RAI1 COIL PEBP1 FARSA SQSTM1 LYZ SEC22B NUP160 MCM3 SMU1 SLC25A3 UQCRC2 TOP3B PMPCA ACTR3 MYH10 DNAJB11 NDUFS7 SDC4 UBL5 FMR1 DDX27 PDIA3 DDX50 H2AC6 GAR1 SRSF3 SET HNRNPU DHX35 SDC1 TIAL1 CAND1 GSDMA ALDH9A1 MRPS27 TEX10 LMNA RAB10 SERPINA3 CALR SEC13 MRPS18B HMGB1 GOT1 RPN1 CTNNA1 GTF2I SRPRB SDHB CAP1 SUPT16H ESD PDIA4 LCP1 SUZ12 IGF2BP1 DCAF7 CUL4B EPB41L3 VDAC1 IMPDH2 RPS21 FXR2 DSTN AP2M1 ATXN2 IGF2BP2 YWHAB RPA1 SYNGAP1 HBB UPF1 HM13 SLC25A13 USP7 BLMH TRIR UBE2N TOMM22 THRAP3 EIF2S2 HSPA8 SERPINC1 SFXN1 YBX3 HNRNPA2B1 EEF1D CKB HP1BP3 LUC7L MDH1 SERPINB12 SSBP1 RCC2 ARGLU1 OAT ALDH5A1 DKC1 MAGOHB PEG10 MAT2A TUBB6 MSH2 NOLC1 CDC73 WDR12 GANAB FTSJ3 RAD50 EIF4E ATP5PB PPA1 HNRNPD GSPT1 EEF1B2 ABCD3 ALDH2 TALDO1 H3C15 PRPF38A NUP98 EXOSC7 RBBP7 U2AF2 BTF3 NUMA1 GRWD1 PFN1 PFKP SDHA ZRANB2 PSMC5 RNPEP P4HB EIF5B LYAR CDK11B TPM3 DEK BRIX1 GPS1 DPYSL2 CS AKR1A1 SMC2 MSN HDLBP DNAJC9 RBM22 CAD TPT1 HSP90AA1 IARS1 IK MYH9 USP11 YWHAG CPSF6 TSR1 SRSF7 MRE11 STUB1 HSD17B4 TP53 ACTR1A ACTL6A RACK1 HNRNPDL HP USP9X RPL36 EXOSC9 MCM4 SMC3 C3 H2AX PHC2 LAS1L UHRF1 ABCE1 EIF6 PRMT1 VDAC2 MCM7 EML4 PCBP2 RPL35 PSMA6 TTN PWP1 MT-CO2 SND1 FYN GDI1 TWNK VPS26A RBM28 MYO1D C8orf33 TGM1 AQR CKAP5 KRR1 SRP72 ZC3HAV1 TCP1 POLR2C BUB3 UCHL1 MDN1 SMC1A SRSF2 NPEPPS ATXN2L POLD1 GSN PSMC3 PRRC2C PRDX3 CSTB YLPM1 HOXA5 NOP14 NOM1 H1-3 PNP CDSN MRPL11 SARS2 CCT5 H1-2 EWSR1 MRPL22 ATP2B1 HADHB TFAM HMGCS1 ZNF622 SF3A1 EIF2S1 PSMC2 ME1 NUFIP2 KARS1 JUP WDR77 CCAR2 SCAF11 RPL32 DLST GPATCH4 PGAM1 MCM6 MRPL53 NOP56 LARP4 AHNAK SLC25A5 ERLIN2 VCP SPATS2L PUS1 ACO2 MYO6 MCM5 PREP HADH ASCC3 NSA2 EIF3C CPSF1 ATXN10 FUBP3 RCN2 STRAP STAU1 TKT NOP53 ADAR EIF4A3 CCT2 SRSF5 PNO1 CSTA S100A9 ATP5F1A LENG8 PRRC2B TRMT1 CDC123 VIM KIF2A TARDBP SAFB KPNB1 PPIA TBCA SRP14 ECM1 TSPYL1 TUBA1B ACTN4 GYS1 IARS2 IDH2 EPRS1 HNRNPA3 SF3B2 PKM CAPZA1 ARHGDIA IPO5 PSMB6 RCC1 HSPD1 ACSL3 GEMIN5 NIFK YTHDF2 ALB NOP16 EIF3M NUP93 ZNF281 OXCT1 SERPINH1 DPYSL3 TBL3 ZNF711 NDUFS2 PGAM5 ADRM1 VCAN NDUFS3 APLP2 REXO4 FEN1 CEBPZ DCD MRPL9 PUF60 PHIP CASP14 DDX41 SSRP1 RPL31 ZFR EMD COPA NDUFS1 CTCF IRS4 RIF1 BAG2 HRNR THOP1 INA TERF2IP SOD1 TRA2B MCMBP TGM3 RSRC1 RBM34 HNRNPC TFRC CAPZB DDX54 CCDC124 COXFA4 SAFB2 HPRT1 FSCN1 ISYNA1 PLRG1 GPC4 AIFM1 HNRNPL RPL36AL ELP1 LAMC1 PARP1 RAP1B RSL24D1 SRPK2 PELP1 CANX DYNC1H1 ZC3H18 POLR2B TBP TSLIG3A NOL6 DSC1 CHD2 DDB1 KNOP1 MRPS7 CAPRIN1 LUC7L2 NACA EEF1G SPTBN1 RRP15 HSD17B10 AGK PES1 SPTAN1 WDR11 SNRPD2 TF RAB35 PFAS TSLIG3B ERH PSMA1 NUCLEOLIN MKI67 CCT6A CCDC86 PPP2R1A UPF3B SUPT5H DDX56 EIF1AX ACIN1 CTSD PRDX4 HNRNPM MAGED1 ELAVL1 EEF1E1 KRI1 RBM39 KAT6A PRPF8 SRSF10 NUDT5 SDAD1 FAM133B AFG3L2 CKAP2 PYHIN1 UBE2V1 DHX36 NUP85 FUBP1 MAD2L1 H1-4 CNBP STMN1 LARP1 MTA1 MATR3 DDX5 PRMT5 ST13 PSMB4 MRPL41 LAMA3 NUP155 LMNB2 DDX1 RNF2 MRPL2 PRPS1 C6 PDAP1 TUBB2A PDCD4 SIRT1 RSL1D1 SNRNP70 MAP1B HACD3 CCT3 MCM2 AK2 ACTG1 LGALS7 BYSL TRMT112 DHX15 ABCF1 CHTOP NSF PSMD4 YWHAH EXOSC1 EBNA1BP2 NXF1 PHF5A TXNDC5 SLU7 SRRM1 CSE1L SHMT2 PTMA TRIM26 PQBP1 DCAF1 WDR18 ZNF326 COPB1 CALML5 PPP1CB SYNCRIP WARS1 SLC16A1 STRBP DDX18 XPO1 RAB15 PSMA5 UTP3 DIMT1 SARNP NUDT21 CSNK2A1 EIF4G1 KHSRP PON1 YWHAQ SNRNP40 NSUN2 ILF2 HARS1 MTREX NDUFB10 THOC6 FASN VPS35 IDH3A DDX21 COPG2 SDC2 CACYBP HSP90AB1 ZCCHC17 EZR HNRNPR ERP44 NONO CDK9 DDX3X PRPF6 TARS1 AZGP1 SRPRA SON DENR YARS1 LAMB1 ETFA FXR1 RAB1A DRG1 DDX28 SLC4A1AP LSM14A USP14 EPPK1 USP5 PRDX1 EIF3E PSMC4 PRPF40A APOA1 CUL1 NAT10 TTR PBRM1 GLYR1 ECH1 HTATSF1 TNPO1 PCNA PRKDC KCTD12 GOT2 NOP58 PAF1 XRCC5 HSP90B1 PDHA1 KIF11 FDPS MYL6 FYTTD1 ANXA2 BAZ1B TARS2 CTPS1 NOMO3 DLD ARCN1 SURF6 WDR6 AHCY VARS1 PSMC1 RNPS1 LRPPRC HUWE1 RAB5C EIF2S3 ARG1 SKIC2 SLC1A5 PRPF19 RAN PSAT1 SRP68 HECTD1 DDX46 MRPL4 ARL6IP4 GNAI3 CASK RRS1 WDR36 TPR PLS3 KPNA4
